Source: Rummagene, which extracts columns of genes from supplementary tables. Genes are given as human symbols even where the study used another organism, and not in the table's order.

Genes (5): C2 C3 C4A C5 C6
Column: pone.0335626.s001.pdf-71-C1

Genes (6): C2 C3 C4A C5 C6 C7
Column: pone.0335626.s001.pdf-73-Unnamed_0

Paper: PMC12582430
